Paper: PMC10886144
Gene lists read by software from the paper's tables and supplementary files (Rummagene). Names were converted to human gene symbols, whatever the organism studied; row order is not kept.

Column: biology-13-00072.nxml-Table_1-Gene_Name
Genes (12): SOX2 FABP4 ACAN MYF5 PDGFRA SPP1 ADIPOQ MYOG BMP2 SOX9 IL6 TGFB1
